Paper: PMC12507199
Gene lists read by software from the paper's tables and supplementary files (Rummagene). Names were converted to human gene symbols, whatever the organism studied; row order is not kept.

Column: pgen.1011869.s003.docx-0-Gene
Genes (6): CYBB, TCEAL4, FLNA, GPR143, SASH3, RPS4X
